Paper: PMC11418815
Gene lists read by software from the paper's tables and supplementary files (Rummagene). Names were converted to human gene symbols, whatever the organism studied; row order is not kept.

Column: peerj-12-18075-s005.csv--Gene_Symbol
Genes (887): PSME4, FGB, ARHGAP22, VEGFA, NUP98, CENPI, POLR2A, CPSF6, TRIM39, KIF3B, ROCK1, CASP9, GSTP1, ENPP1, CDK20, TRIP6, SEPTIN2, FBXO4, DCD, PRKD2, KCNA2, ELAVL1, CKAP5, ALPP, DSG1, CCND1, GIGYF1, CDC25A, S100B, NBR1, H2AC11, KIF20A, GDF2, RBM3, STAG2, MAD2L1BP, SUMO1, H2AC15, CXCL8, DZANK1, PSMB7, FGFR1, DNMT1, TGFB1, XRCC2, BRCA2, NPHP4, AQP4, GIGYF2, DUSP19, HLA-A, RELA, BANF1, SART1, PSMD1, USP15, MEF2D, CBX5, PSPC1, SFRP4, NOTCH2, RAD17, TXN, CDKN1A, TSPAN32, HMGA1, CCND3, DNM1, APEX1, DEFA5, FES, FBXW5, FHL1, APOBEC3B, MAPK14, PCM1, TINF2, MMP9, GATA4, CYP17A1, SYNM, RBBP6, PSMB10, FBN2, PRDX3, NOXA1, SERPINE1, ERCC6L, EPO, MYH11, KIAA0753, GJA1, PCCB, U2SURP, CENPA, H1-2, AURKB, MAD1L1, LDHA, BCOR, IL1B, LMNB1, KIF14, MAPRE2, NUCLEOLIN, KIF13B, BAD, CDC5L, CRYAB, MTOR, MAPK3, ANLN, SKP1, CETN1, YWHAE, EPAS1, UNC45A, F2, NDUFB10, ERCC1, PGF, HRNR, HSPA4, C2CD3, MASTL, LMO2, MRPL58, MOS, CYP1A1, NSMCE4A, EFL1, POSTN, RPL28, XIAP, TUBB3, NIN, EMD, CHML, KIF15, RAVER1, DMD, FBXO46, ACADVL, SLAIN2, THBS1, NUP54, TANK, MYB, H1-1, BRCA1, STIL, HMGA2, DCTN1, PIK3CA, MAEA, LUC7L2, PRR12, FOXL2, IREB2, CEP85, APP, ARHGEF18, MBD1, PTTG1, CDK11B, PARG, RAB6A, GATA1, SMN1, TUBB, RAD51D, TBCD, CCNG1, NEK2, FHL2, TGFBR1, TNF, CASP8, IKBKG, PSMA2, SPEN, BCL2L11, FLT1, INCENP, MAPRE3, CLTC, SERPINC1, PHB1, ZNF217, TXNIP, MKI67, ABT1, PSMC6, UNC5B, SQSTM1, RBM10, FBXO11, PSMD12, TP53, GSTT1, A1BG, SMG7, PRDX5, PSMD10, THBD, HK2, F8, FLNA, DIABLO, FBXO31, ISG15, EXO1, PPP2R3A, CDK5, FBN1, UBE2M, RASA1, GSTM1, ZNF592, CDKN3, EGFR, CKB, EYA1, PSME1, CDC25C, ZNF746, ESR1, ZNF281, BDNF, LMO1, ZEB2, RBM27, PLAT, CCAR2, MDM2, UTP14A, FST, CUL1, PRMT5, RP1, PSMF1, CHRD, SLC17A5, MYT1, NDE1, CAMSAP1, NF2, PCNT, RNF169, LGALS1, NCOA3, TUBG1, BMAL1, VHL, HLA-B, COMMD4, KCNJ6, AIFM1, JMJD1C, NAIP, KDR, IDO1, INF2, IRS2, ATG5, H2AC13, TCF12, UBE2I, CIZ1, HDAC1, RPS8, H2AC17, ELN, PHLDB2, KDM5A, IFI27, SIRT2, RPL29, RAD52, HDAC9, VDAC2, ARHGAP31, SPOP, CLIP1, PSMC2, RXRA, HDAC2, NEK9, ACVR1, IL10, COL1A2, PSMB1, PSMA6, PSMD2, RELN, MBD3, ERFE, SF3B3, CDC20, PSMB11, EYA2, IL6, CBR1, NPY4R, EML1, PLK3, LZTS2, PIK3R1, TERF2, STOM, PBK, CENPH, RPS28, HSPA1A, KMT2A, IDH1, SEC23IP, SUB1, MCL1, CD9, RPGRIP1L, NRIP1, SLC6A3, CELF2, SALL4, BAX, SUMO2, CNTROB, XRN1, EEPD1, DCK, ROCK2, PSMC4, TUBA1B, RPA2, DICER1, SRC, RPL6, EIF4E, CRIM1, BCL2L1, TNRC6A, CTNND1, BLM, STMN2, PIK3C2A, CENPK, CCDC102A, PSMB6, SNW1, TUBB2A, BRD4, PSMC1, BAG3, CDC45, SUMO3, CDK4, GFAP, AGPAT2, KCNH5, F10, PSMB4, PPARG, TUBA1A, COL4A2, PSMA3, MAD2L1, AFMID, ANXA2, KIF13A, SPATA2, ANKRD12, CPAP, RB1, CABIN1, STAU1, CENPE, BOD1L1, C9orf72, CYCS, PLK2, GTSE1, SLC16A1, COL6A2, BAP1, FAS, PSMD7, TMPO, ZFPM1, DCLRE1A, PPP2CA, LIN9, CDC7, KIF21A, AURKA, CTSK, LRP5, PKD2, PINX1, SIPA1, IRF2BP1, VCPIP1, MACROH2A1, PSMB3, F3, MEIS1, RPL4, ARF6, CEP192, BTRC, TP53BP1, MAPKAPK2, PSME2, CDK19, BMP4, COMT, UBE2C, HSPA5, BASP1, CCNA1, TPR, RPL18, HMOX1, CASP7, CASP1, MAPK8, ATF2, CGAS, GSR, TNRC6B, RAB10, HSPA8, FHL3, COL1A1, REXO2, MECOM, CDKN2AIP, DCAF7, PAK1, DSP, FAU, YEATS2, SETD2, NUDC, NGFR, UBE3C, PTEN, IQGAP1, CCNB1, PSMB8, CDK2, RTEL1, TBC1D2B, XRCC3, UBR5, AURKC, ACE, GRN, CDK7, SPRY3, CLASP1, OFD1, STMN1, SAE1, PSAT1, SMC5, AP3S1, VIM, FAM193A, HLA-DRB1, NNT, CCN4, TBP, ESR2, HOOK2, CEP350, SVIL, NCOR2, ATM, VCAM1, KIF18B, APAF1, PSMC5, SUGT1, ACD, XAF1, FASLG, MEN1, MCTS1, H2AC16, NPY, PRKCA, CCNE1, PSMD4, CLASP2, MED23, IGFBP7, RPA3, GSK3B, EPOR, PAFAH1B1, PSME3, IGF1, UBN1, CFTR, TGIF1, RNF2, KNL1, COL3A1, TRIM37, NOTCH1, BIN1, FBXW11, CHEK2, CCK, PTGS2, CEP131, TERF2IP, SOD1, KMT2D, KLF5, CAT, COPB2, TTLL5, CSNK2A1, KATNB1, DOCK8, BIRC3, STMN3, FZR1, AKT1, SF3B1, VWF, TRADD, MAP7D3, PIN1, BOLL, ZC3H11A, HSP90AB1, GUSB, CDK1, TERF1, KIF21B, IFNG, MAPK10, RFX5, CYP4V2, LEP, TGM3, RBMX, TIMELESS, NOG, SIPA1L1, RASAL2, BUB1B, SPICE1, SOX17, ENDOG, HLCS, MBD2, SETMAR, LDLR, WNK1, SFN, CTSL, DCX, CDKN1B, NDC80, USP33, FANCD2, CNBP, TAOK2, TP73, STN1, GRIN3A, HDAC6, CDK11A, PLA2G4A, CCDC14, ERBB2, WAPL, KIF6, ALB, SCYL2, CKAP2L, PSMD11, CHKA, MAP4, NUMA1, TPX2, RPA1, ZNF776, DYNC1H1, ANKHD1-EIF4EBP3, LRP1, MSI1, SYK, KLF14, C3, JAK2, TBX2, PIBF1, SCN9A, PLA2G7, ARHGAP29, DLG5, STRAP, REXO4, PKMYT1, HSPA9, UBE2D1, POU5F1, TBX5, PPP1CA, SEPTIN6, ERCC2, BID, HSP90AA1, PSMD8, PSIP1, TRAK1, RAN, PRDX1, BFSP1, MAP1A, DENND5A, NAV1, CDC27, CDC25B, SGO1, PALLD, MT-ND1, PSMD13, DES, PSMD9, KIF11, NEK6, APC, GEN1, MGA, HUWE1, MB, TTK, PLK1, FGG, DIAPH3, GLIPR1, WEE1, RPL7, NFRKB, SMTN, TOPBP1, TRIO, COL5A1, RPRD2, EEF1A1, NEK7, MAPT, TBX20, ATXN1, RECQL, UBA52, TNFSF10, CTC1, TAOK1, BORCS6, PLK4, H2AX, SCAF8, RPS29, DNASE1, NCOR1, TJP1, TOP2A, RAC1, NUP88, PSMA8, HIF1A, PSMD5, AIF1, HAUS6, CTSD, YWHAB, GNAS, PRKN, TUBB8, ORAI3, SYCE2, AKAP8, MCM10, CLTA, NHEJ1, SIPA1L3, CXCL12, NUTM1, PARP1, YWHAZ, CTCF, BIRC7, PRDM5, BNIP3, TOP1, ORC2, ENO2, TARDBP, SMC6, STAG3, ACTA1, CCN1, RPS27A, FKBP4, CAMSAP2, KAT8, PPP1R10, RAD51, SUCO, CALCA, NUDCD1, SYP, SBSN, TACC3, BARD1, GADD45A, MTHFR, SELE, XAB2, TRIM24, CST3, NQO1, SEC24B, RNASEL, BCL2, TBC1D2, PSMA7, MIIP, DDX5, PPP1R13L, ACVRL1, PBX1, CASP2, SST, PRKAB1, BIRC2, GDNF, CDKN2A, POMC, CEP152, EDN1, SPHK1, POT1, NFE2L2, DTL, CASP3, PPIF, SUPT5H, RPL36AL, WDR1, TG, CFI, PTK7, IRF2BP2, HBB, IL2, FOXM1, ALMS1, TRIM33, EDC3, RCC1, IGF1R, PKD1, PPP1R9B, SF3B4, COL6A1, NFKBIA, NIPBL, BIRC5, RANBP2, BRAT1, MEIS2, PSMD14, FBXO5, TGFBR2, TBCB, CEP170, HASPIN, CHEK1, CTSB, FUS, CCP110, ACTA2, USP7, EPHX1, ZNF69, KRABD3, PSMA5, MYCN, NCAPD3, ACO1, PSMB2, GMNN, PSMC3, ATR, MET, SEPTIN7, MLH1, OXT, CDKN2B, SNCA, SMAD4, MYC, NCKAP5L, EVI5, MIF, KIF2C, EML2, MAPRE1, LTA, NFKB1, TIPIN, CCNA2, MAP2, BEND3, UBC, HNF1B, VRK1, STAG1, LMO3, CNOT7, PTK2, INS, TICRR, REC8, STING1, SHH, SLX4, ZNF318, RARB, ARL2, ID3, PSMD6, GATAD2B, PTPA, RHOBTB1, ENG, NOS2, ANKLE2, CDCA8, HSPB1, SEC16A, PSMB5, UBE2O, UBL5, PRKCQ, KCNH2, DMC1, FGA, PRKDC, CEP170B, POLG, PPM1D, UBB, SP1, KRAS, PDGFB, MAPK1, DNMT3L, DRD2, ABCB1, ANXA5, CSTPP1, UBA2, PSMB9, ACTR3, CAST, ARG1, MCM3AP, MT2A, INSR, LIMK1, CXCR4, PSMD3, ATG3, MT1E, FILIP1L, CASP6, CCNF, HSF1
